Paper: PMC11995546
Source: Rummagene, which extracts columns of genes from supplementary tables. Genes are given as human symbols even where the study used another organism, and not in the table's order.

Column: 12888_2025_Article_6818.nxml-Table_5-Gene_Symbol
Genes (14): IGF1, AKT1, ALB, GSK3B, FYN, GRIN2B, PPARG, ESR1, CASP3, MAPK3, CDC42, KDR, DRD2, MMP9
